Paper: PMC11490615
Gene lists read by software from the paper's tables and supplementary files (Rummagene). Names were converted to human gene symbols, whatever the organism studied; row order is not kept.

Column: 41598_2024_74154_MOESM2_ESM.xlsx-Cohort_1_Stats-GENE_ID
Genes (263): ATRN, APOH, FCGBP, PNMA2, GSN, ETNPPL, ITIH3, SAA2-SAA4, APOC3, HBB, CD14, CST3, ACTN1, OMG, MBL2, FGG, TNXB, DBH, KRT5, C1QB, SERPINA3, F10, PZP, AGT, CPB2, BTD, LUM, ALB, PCOLCE, KRT1, GPLD1, BCHE, COL6A3, HPR, KLKB1, QSOX1, AFM, CROCC, PRDX1, CAT, FBLN1, PGAM1, C8A, SOD3, ORM2, FETUB, APOF, SCFD2, GC, APOM, RARRES2, BCORL1, PKDREJ, PPBP, CLEC3B, SERPINC1, ITIH4, KRT2, PCSK9, GOT1, SAA1, HBG2, COLEC10, PROC, HABP2, KRT74, C8B, SERPINF1, APOL1, ADIPOQ, SLC4A1, HP, C1RL, MASP1, GP1BA, VCAM1, APMAP, ALDOA, NOP2, INHBC, F13B, LOC102724971, PLTP, SERPINA6, COL18A1, CDH5, F5, CHL1, S100A9, COLEC11, C1R, PCYOX1, MASP2, SERPINA5, C4A, TFRC, CDK5RAP2, CNDP1, SERPINA1, ANG, PF4, LBP, ITIH2, CFHR5, PDZD8, APOC1, PPIA, A2M, AMBP, H2BC15, LAMP1, HRG, CP, SERPINA4, CPN2, ITIH1, SERPINA2, KRT9, ZNF648, GPX3, IGFALS, APOA1, A1BG, LPA, C7, TKT, SPP2, EFEMP1, HGFAC, F9, PROZ, IGFBP3, CTBS, RBP4, F12, APOA4, SERPING1, HBA1, C6, CD5L, PFN1, KNG1, VWF, SPARC, JCHAIN, SPTA1, CSF1R, C3, SERPIND1, C1QA, TMBIM6, PLA2G7, PRG4, IGF1, APOB, CA1, LGALS3BP, VTN, IGLL5, ADARB1, SAA2, CFH, APP, TTR, HSPA5, KRT6B, SERPINA7, KRT14, C4B, IL1RAP, AMY1A, LCP1, APOD, B4GALT1, CFD, CA2, SHBG, FCN3, CFHR2, C4BPB, PON1, BLVRB, APOA2, PGLYRP2, FCN2, PYCR3, MMP2, LTF, ORM1, OPA1, VASP, UACA, CFHR1, ACTB, PGK1, C4BPA, HBD, ANTXR1, KRT85, F2, LCAT, COMP, C1S, THBS4, ANPEP, C9, ACTC1, INHBE, TRMT5, PLG, TF, LRG1, IGLL1, OAF, SERPINA10, F11, LDHB, LGALS3, SERPINF2, APOC4, TGFBI, HPX, SAXO2, FGA, CLU, KRT16, F13A1, MDH1, CRTAC1, GAPDH, AHSG, FHIP2A, FN1, APCS, MST1, CRP, APOE, ECM1, KRT10, PTGDS, PON3, FGB, VASN, AZGP1, FAH, CPN1, C5, C8G, C1QC, LYZ, PGD, S100A8, GGH, PRDX2, B2M, F7, THBS1, C2, GP5, FLNA, SELENOP, PROS1, TMPRSS13

Column: 41598_2024_74154_MOESM2_ESM.xlsx-Cohort_2_Stats-GENE_ID
Genes (349): ALB, PROZ, CLEC3B, FGB, CRISP3, SH3BGRL3, CAVIN2, ITIH3, CRP, CFHR3, CDH1, PLXDC2, PI16, C1QB, ITIH2, C8A, KRT16, C3, TTR, SERPINA3, OR5AC2, ZNF292, SAA1, ICOSLG, ADAMTS13, ACTB, ECM1, INHBC, ANKRD40CL, APOH, CPEB1, LYZ, SELL, ASGR2, A2M, GSS, KRT10, PPBP, PRAME, F2, TAGLN2, SERPINC1, LYVE1, FETUB, C8B, IGF2, PLG, LCN2, LBP, KRT9, LILRA3, VCAM1, FGA, VIM, CPB2, SOD3, LGALS3BP, SERPINF1, LUM, ITGB3, IGFALS, APOA1, HBA1, CTSB, KRT1, C1S, PCOLCE, APOC1, COL18A1, CLU, CFL1, FN1, MASP2, AGT, EXOC4, GNPTG, SOD1, IGFBP4, ITIH4, ADIPOQ, ORM2, SPARC, PLTP, VWF, TGFBI, APOM, B2M, CST3, C7, CD14, TFRC, SERPING1, MST1, S100A9, ITGA2B, F9, FCGR2A, RSU1, KCNT1, TUBB1, DPEP2, HSPA5, RARRES2, INTS10, LCP1, PCSK9, KRT2, ENO1, SERPINA7, HPR, MMP2, CFHR4, FLNA, SPARCL1, FCN3, GP5, GOLM1, PRDX1, PDLIM1, MBL2, HRNR, APOF, FBLN1, AFM, ADAMTSL4, GPLD1, C1QC, HSPA8, ZNF511-PRAP1, CFH, RNASE1, NCAM1, MEGF8, IL1RAP, AMBP, CHGA, HP, C6, USP10, PRDX2, CD93, F10, HPX, ITGB1, LTF, TCN1, TIMP2, PZP, PKM, CFHR2, MMRN1, C5, DCTN6, THBS4, RNASE4, CPN2, VCL, F12, TF, PPIA, CP, CHL1, OAF, APOB, PGK1, FCGR3A, ABI3BP, LDHC, HBD, C4BPB, ACTG2, GC, FERMT3, PFN1, MAN1A1, APMAP, C4BPA, GPX3, CFHR5, HSPG2, APOC4, APOD, SERPIND1, VTN, APOA5, S100A8, CRTAC1, RNF17, MASP1, HABP2, COLEC10, BTD, QSOX1, CD109, MAN2A1, PTPN14, COMP, FGL1, ITIH1, HYOU1, THBS1, CAT, IGF2BP2, TUBB2A, IGLL1, CCDC110, PROC, LAMP2, C1RL, CKM, ORM1, CFP, TUBA4A, CFHR1, VASN, TLN1, ANPEP, PON1, TUBA1C, GSN, FCGBP, SYT13, SERPINA6, MMRN2, PTPRS, HLA-C, PTGDS, CAMP, JCHAIN, APOA2, F11, CD5L, HSPA9, SHBG, TNXB, C9, FBLN5, EFEMP1, LCAT, ADAMDEC1, RAPGEFL1, CNDP1, ANG, FAT4, APOC3, P4HB, HBB, FTL, NKPD1, PDIA3, TPM4, RBP4, PROCR, B4GALNT2, FCN2, F5, SAA2, IGFBP6, SELENOP, ICAM1, C4B, MGP, C1QA, DEFA1B, SERPINA4, CD163, CDH13, WDR19, APOL1, LRG1, CFI, GAPDH, HRG, PVR, APOE, HGFAC, MINPP1, APCS, C4A, AHSG, LPA, MYH9, PF4, PCSK2, ANGPTL3, IGFBP5, SERPINA11, DBH, MRC2, C1R, SERPINA5, CPN1, ALDOA, BCHE, CDH5, FUCA1, PGLYRP2, MAPK8IP1, RAP1B, COL6A3, F7, CETP, CD99, MCAM, SERPINF2, C2, F13B, FGG, KLKB1, SAA2-SAA4, SERPINA1, SPP2, ALDOB, CFD, DMXL1, LOC102724971, IGLL5, DAG1, CA1, A1BG, HAMP, UNC5B, COLEC11, IL6ST, IGF1, ATRN, PON3, PCYOX1, PRDM5, AZGP1, PEPD, TPM3, ZNF33B, F13A1, HROB, SAE1, SERPINA10, C8G, CTBS, IGFBP2, IGFBP3, CD44, KNG1, OR6T1, PIGR, PRG4, HEG1, PROS1, APOA4

Column: 41598_2024_74154_MOESM2_ESM.xlsx-Overalapping_Serum_IDs-GENE_ID
Genes (135): HPX, PFN1, KRT2, ORM1, TTR, HPR, FGA, ITIH2, COLEC11, APOA4, COL18A1, PRDX2, C1QA, LPA, C4BPA, FETUB, C8B, SERPINA10, COLEC10, A2M, CLU, PGK1, ACTB, IGFALS, PON1, VCAM1, PF4, TGFBI, ANPEP, GC, LBP, MBL2, FGB, GPX3, APOC1, F7, KRT1, APOC3, F13B, CLEC3B, LGALS3BP, GP5, PCSK9, APOC4, PPIA, APOH, APOD, HBB, CD14, C1QB, KNG1, TFRC, C4BPB, MASP1, S100A9, SPARC, CPB2, IGFBP3, VWF, B2M, VTN, ALDOA, CFHR1, SOD3, FLNA, F12, GP1BA, SHBG, C9, APOB, PROZ, IGLL5, RBP4, IGLL1, SAA1, AHSG, HRG, ITIH1, PLG, HBD, KRT10, CPN2, SERPINC1, F11, PROC, C8G, MASP2, SERPINA7, SERPINA6, LCAT, APOA1, AGT, C1QC, CPN1, F2, PROS1, SERPINA5, C5, APOF, AMBP, F5, PLTP, SERPINF2, LTF, IGF1, F9, SERPING1, HSPA5, FN1, C1S, F13A1, ORM2, ITIH3, APOE, KLKB1, SERPIND1, F10, C1R, HBA1, THBS1, C2, C8A, PRDX1, S100A8, FCN3, CRP, CAT, C7, APOL1, APOA2, FCN2, GAPDH, MMP2, C6, APOM
